Paper: PMC10987641
Gene lists read by software from the paper's tables and supplementary files (Rummagene). Names were converted to human gene symbols, whatever the organism studied; row order is not kept.

Column: 43856_2024_480_MOESM4_ESM.xlsx-Protein_targets-Gene; 43856_2024_480_MOESM4_ESM.xlsx-Protein_targets-ENSG
Genes (92): ACP5, ALCAM, ANPEP, AXL, AZU1, BLMH, CASP3, CCL15, CCL16, CCL2, CCL24, CD163, CD93, CDH5, CHI3L1, CHIT1, CNTN1, COL1A1, CPA1, CPB1, CSTB, CTSD, CTSZ, CXCL16, DLK1, EGFR, EPCAM, EPHB4, F11R, FABP4, FAS, GDF15, GP6, GRN, HSPG2, ICAM2, IGFBP1, IGFBP2, IGFBP7, IL17RA, IL18BP, IL1R1, IL1R2, IL2RA, IL33R, IL6R, ITGB2, KLK6, LDLR, LGALS3, LGALS4, LTBR, MB, MEPE, MMP2, MMP3, MMP9, MPO, NOTCH3, NPPB, PCSK9, PDGFA, PECAM1, PGLYRP1, PI3, PLAT, PLAU, PLAUR, PON3, PRTN3, RARRES2, RETN, SCGB3A2, SELE, SELP, SERPINE1, SFTPD, SIRPA, SPON1, SPP1, TFF3, TFPI, TFRC, TIMP4, TNFRSF10C, TNFRSF11B, TNFRSF14, TNFRSF1A, TNFRSF1B, TNFSF13B, TREML2, VWF

Column: 43856_2024_480_MOESM4_ESM.xlsx-delta_NPX-Assay; 43856_2024_480_MOESM4_ESM.xlsx-delta_IQR-target; 43856_2024_480_MOESM8_ESM.xlsx-fig_2A_2B-Assay; 43856_2024_480_MOESM8_ESM.xlsx-fig_2C-target
Genes (51): ALCAM, AXL, AZU1, CCL15, CCL16, CCL24, CD163, CD93, CDH5, CHI3L1, CHIT1, CNTN1, COL1A1, CPA1, CPB1, CSTB, CTSD, CTSZ, CXCL16, EGFR, EPHB4, FABP4, FAS, GP6, GRN, HSPG2, ITGB2, KLK6, LTBR, MB, MEPE, MPO, PCSK9, PGLYRP1, PI3, PON3, PRTN3, RARRES2, RETN, SCGB3A2, SELE, SELP, SPON1, SPP1, TFF3, TFPI, TIMP4, TNFRSF10C, TNFRSF11B, TNFRSF14, TNFSF13B

Column: 43856_2024_480_MOESM5_ESM.xlsx-IQR-assay; 43856_2024_480_MOESM5_ESM.xlsx-CV-assay; 43856_2024_480_MOESM6_ESM.xlsx-Study_3_IgG-Protein-1; 43856_2024_480_MOESM6_ESM.xlsx-Study_3_IgG--Protein-1; 43856_2024_480_MOESM7_ESM.xlsx-Levels_per_serostatus-assay; and 8 more
Genes (245): ACP6, ADGRE2, ADGRG2, AHCY, ALCAM, ALDH1A1, ANG, ANGPTL1, ANGPTL3, ANGPTL7, ANPEP, ANXA11, ANXA4, AOC3, APEX1, APLP1, APOM, ARG1, AXL, AZU1, BAG6, C1QTNF1, C2, CA1, CA13, CA3, CA4, CANT1, CASP3, CCDC80, CCL14, CCL15, CCL16, CCL18, CCL2, CCL24, CCL5, CD163, CD164, CD1C, CD2AP, CD46, CD59, CD79B, CD93, CDH1, CDH2, CDH5, CDHR5, CES1, CFHR5, CHI3L1, CHIT1, CHL1, CHRDL2, CLEC5A, CLSTN2, CLUL1, CNDP1, CNTN1, COL18A1, COL1A1, COMP, COMT, CPA1, CPB1, CR2, CRKL, CRTAC1, CST3, CSTB, CTSD, CTSH, CTSO, CTSZ, CXCL16, DAB2, DDC, DEFA1, DIABLO, DLK1, DPP4, DPP7, EFEMP1, EGFR, ENG, ENO2, ENPP7, EPHB4, F11, F7, FABP4, FAM3C, FAS, FBP1, FCGR2A, FCGR3B, FCN2, FCRL1, FETUB, FKBP4, GAL, GAS6, GDF15, GLRX, GNLY, GP1BA, GP6, GRAP2, GRN, HDGF, HSPG2, ICAM1, ICAM2, ICAM3, IGFBP1, IGFBP3, IGFBP6, IGFBP7, IGFBPL1, IL17RA, IL1R1, IL1R2, IL6R, IL7R, ITGAM, ITGB2, KIT, KLK10, KLK6, KYAT1, LCN2, LILRA5, LILRB1, LILRB2, LILRB5, LRIG1, LRP11, LTBR, LYVE1, MB, MBL2, MCFD2, MEGF9, MEP1B, MEPE, MET, METRNL, MFAP5, MMP2, MMP3, MMP9, MPO, NADK, NCAM1, NECTIN2, NID1, NOMO1, NOTCH1, NPDC1, NPTXR, NQO2, NRP1, OSMR, PAG1, PAM, PCOLCE, PCSK9, PECAM1, PGLYRP1, PI3, PILRB, PLAUR, PLTP, PLXNB2, PON3, PPP1R2, PRCP, PROC, PRSS2, PRTN3, PTPRS, QDPR, QPCT, RARRES2, REG1A, REG4, RETN, RNASE3, ROR1, RTN4R, S100P, SAA4, SCGB3A2, SDC4, SELE, SELL, SELP, SEMA3F, SERPINA5, SERPINA7, SERPINB6, SERPINB8, SFTPD, SIGLEC7, SNAP23, SOD1, SOST, SPARCL1, SPP1, SSC4D, ST6GAL1, SUMF2, TCN2, TFF2, TFF3, TFPI, TGFBI, TGFBR3, THBS4, THOP1, TIE1, TIMD4, TIMP1, TIMP4, TINAGL1, TNC, TNFRSF10C, TNFRSF11B, TNFRSF14, TNFRSF1A, TNFRSF1B, TNFSF13B, TNXB, TREML2, TRRAP, TSHB, TXNDC5, TYMP, TYRO3, UMOD, USP8, VASN, VCAM1, VCAN

Column: 43856_2024_480_MOESM5_ESM.xlsx-IQR-gene_name; 43856_2024_480_MOESM5_ESM.xlsx-CV-gene_name; 43856_2024_480_MOESM6_ESM.xlsx-Cluster_assignments-Gene_name; 43856_2024_480_MOESM7_ESM.xlsx-Levels_per_serostatus-gene_name; 43856_2024_480_MOESM7_ESM.xlsx-Association_logreg-gene_name; and 5 more
Genes (262): ACP5, ACP6, ADGRE2, ADGRG2, AHCY, ALCAM, ALDH1A1, ANG, ANGPTL1, ANGPTL3, ANGPTL7, ANPEP, ANXA11, ANXA4, AOC3, APEX1, APLP1, APOM, ARG1, AXL, AZU1, BAG6, BLMH, C1QTNF1, C2, CA1, CA13, CA3, CA4, CANT1, CASP3, CCDC80, CCL14, CCL15, CCL16, CCL18, CCL2, CCL24, CCL5, CD163, CD164, CD1C, CD2AP, CD46, CD59, CD79B, CD93, CDH1, CDH2, CDH5, CDHR5, CES1, CFHR5, CHI3L1, CHIT1, CHL1, CHRDL2, CLEC5A, CLSTN2, CLUL1, CNDP1, CNTN1, COL18A1, COL1A1, COMP, COMT, CPA1, CPB1, CR2, CRKL, CRTAC1, CST3, CSTB, CTSD, CTSH, CTSO, CTSZ, CXCL16, DAB2, DDC, DEFA1, DIABLO, DLK1, DPP4, DPP7, EFEMP1, EGFR, ENG, ENO2, ENPP7, EPCAM, EPHB4, F11, F11R, F7, FABP4, FAM3C, FAS, FBP1, FCGR2A, FCGR3B, FCN2, FCRL1, FETUB, FKBP4, GAL, GAS6, GDF15, GLRX, GNLY, GP1BA, GP6, GRAP2, GRN, HDGF, HSPG2, ICAM1, ICAM2, ICAM3, IGFBP1, IGFBP2, IGFBP3, IGFBP6, IGFBP7, IGFBPL1, IL17RA, IL18BP, IL1R1, IL1R2, IL2RA, IL33R, IL6R, IL7R, ITGAM, ITGB2, KIT, KLK10, KLK6, KYAT1, LCN2, LDLR, LGALS3, LGALS4, LILRA5, LILRB1, LILRB2, LILRB5, LRIG1, LRP11, LTBR, LYVE1, MB, MBL2, MCFD2, MEGF9, MEP1B, MEPE, MET, METRNL, MFAP5, MMP2, MMP3, MMP9, MPO, NADK, NCAM1, NECTIN2, NID1, NOMO1, NOTCH1, NOTCH3, NPDC1, NPTXR, NQO2, NRP1, OSMR, PAG1, PAM, PCOLCE, PCSK9, PECAM1, PGLYRP1, PI3, PILRB, PLAT, PLAU, PLAUR, PLTP, PLXNB2, PON3, PPP1R2, PRCP, PROC, PRSS2, PRTN3, PTPRS, QDPR, QPCT, RARRES2, REG1A, REG4, RETN, RNASE3, ROR1, RTN4R, S100P, SAA4, SCGB3A2, SDC4, SELE, SELL, SELP, SEMA3F, SERPINA5, SERPINA7, SERPINB6, SERPINB8, SERPINE1, SFTPD, SIGLEC7, SIRPA, SNAP23, SOD1, SOST, SPARCL1, SPP1, SSC4D, ST6GAL1, SUMF2, TCN2, TFF2, TFF3, TFPI, TFRC, TGFBI, TGFBR3, THBS4, THOP1, TIE1, TIMD4, TIMP1, TIMP4, TINAGL1, TNC, TNFRSF10C, TNFRSF11B, TNFRSF14, TNFRSF1A, TNFRSF1B, TNFSF13B, TNXB, TREML2, TSHB, TXNDC5, TYMP, TYRO3, UMOD, USP8, VASN, VCAM1, VCAN, VWF

Column: 43856_2024_480_MOESM6_ESM.xlsx-Study_1_IgM_IgG-Protein-1; 43856_2024_480_MOESM6_ESM.xlsx-Study_1_IgM-IgG--Protein-1; 43856_2024_480_MOESM6_ESM.xlsx-Study_2_IgM_IgG--Protein-1; 43856_2024_480_MOESM6_ESM.xlsx-Study_2_IgM-IgG-Protein-1; 43856_2024_480_MOESM8_ESM.xlsx-fig_4A_fig_S2_IgM-IgG--Protein-1; and 3 more
Genes (244): ACP6, ADGRE2, ADGRG2, AHCY, ALCAM, ALDH1A1, ANG, ANGPTL1, ANGPTL3, ANGPTL7, ANPEP, ANXA11, ANXA4, AOC3, APEX1, APLP1, APOM, ARG1, AXL, AZU1, BAG6, C1QTNF1, C2, CA1, CA13, CA3, CA4, CANT1, CASP3, CCDC80, CCL14, CCL15, CCL16, CCL18, CCL2, CCL24, CCL5, CD163, CD164, CD1C, CD2AP, CD46, CD59, CD79B, CD93, CDH1, CDH2, CDH5, CDHR5, CES1, CFHR5, CHI3L1, CHIT1, CHL1, CHRDL2, CLEC5A, CLSTN2, CLUL1, CNDP1, CNTN1, COL18A1, COL1A1, COMP, COMT, CPA1, CPB1, CR2, CRKL, CRTAC1, CST3, CSTB, CTSD, CTSH, CTSO, CTSZ, CXCL16, DAB2, DDC, DEFA1, DIABLO, DLK1, DPP4, DPP7, EFEMP1, EGFR, ENG, ENO2, ENPP7, EPHB4, F11, F7, FABP4, FAM3C, FAS, FBP1, FCGR2A, FCGR3B, FCN2, FCRL1, FETUB, FKBP4, GAL, GAS6, GDF15, GLRX, GNLY, GP1BA, GP6, GRAP2, GRN, HDGF, HSPG2, ICAM1, ICAM2, ICAM3, IGFBP1, IGFBP3, IGFBP6, IGFBP7, IGFBPL1, IL17RA, IL1R1, IL1R2, IL6R, IL7R, ITGAM, ITGB2, KIT, KLK10, KLK6, KYAT1, LCN2, LILRA5, LILRB1, LILRB2, LILRB5, LRIG1, LRP11, LTBR, LYVE1, MB, MBL2, MCFD2, MEGF9, MEP1B, MEPE, MET, METRNL, MFAP5, MMP2, MMP3, MMP9, MPO, NADK, NCAM1, NECTIN2, NID1, NOMO1, NOTCH1, NPDC1, NPTXR, NQO2, NRP1, OSMR, PAG1, PAM, PCOLCE, PCSK9, PECAM1, PGLYRP1, PI3, PILRB, PLAUR, PLTP, PLXNB2, PON3, PPP1R2, PRCP, PROC, PRSS2, PRTN3, PTPRS, QDPR, QPCT, RARRES2, REG1A, REG4, RETN, ROR1, RTN4R, S100P, SAA4, SCGB3A2, SDC4, SELE, SELL, SELP, SEMA3F, SERPINA5, SERPINA7, SERPINB6, SERPINB8, SFTPD, SIGLEC7, SNAP23, SOD1, SOST, SPARCL1, SPP1, SSC4D, ST6GAL1, SUMF2, TCN2, TFF2, TFF3, TFPI, TGFBI, TGFBR3, THBS4, THOP1, TIE1, TIMD4, TIMP1, TIMP4, TINAGL1, TNC, TNFRSF10C, TNFRSF11B, TNFRSF14, TNFRSF1A, TNFRSF1B, TNFSF13B, TNXB, TREML2, TRRAP, TSHB, TXNDC5, TYMP, TYRO3, UMOD, USP8, VASN, VCAM1, VCAN

Column: 43856_2024_480_MOESM6_ESM.xlsx-Study_1_IgM_IgG-Protein-2; 43856_2024_480_MOESM6_ESM.xlsx-Study_1_IgM-IgG--Protein-2; 43856_2024_480_MOESM6_ESM.xlsx-Study_2_IgM_IgG--Protein-2; 43856_2024_480_MOESM6_ESM.xlsx-Study_2_IgM-IgG-Protein-2; 43856_2024_480_MOESM8_ESM.xlsx-fig_4A_fig_S2_IgM-IgG--Protein-2; and 3 more
Genes (244): ACP6, ADGRE2, ADGRG2, AHCY, ALCAM, ALDH1A1, ANG, ANGPTL1, ANGPTL3, ANGPTL7, ANPEP, ANXA11, ANXA4, AOC3, APEX1, APLP1, APOM, ARG1, AXL, AZU1, BAG6, C1QTNF1, C2, CA1, CA13, CA3, CA4, CANT1, CASP3, CCDC80, CCL14, CCL15, CCL16, CCL18, CCL2, CCL24, CCL5, CD163, CD164, CD1C, CD2AP, CD46, CD59, CD79B, CD93, CDH1, CDH2, CDH5, CDHR5, CES1, CFHR5, CHI3L1, CHIT1, CHL1, CHRDL2, CLEC5A, CLSTN2, CLUL1, CNDP1, CNTN1, COL18A1, COL1A1, COMP, COMT, CPA1, CPB1, CR2, CRKL, CRTAC1, CST3, CSTB, CTSD, CTSH, CTSO, CTSZ, CXCL16, DAB2, DDC, DEFA1, DIABLO, DLK1, DPP4, DPP7, EFEMP1, EGFR, ENG, ENO2, ENPP7, EPHB4, F11, F7, FABP4, FAM3C, FAS, FBP1, FCGR2A, FCGR3B, FCN2, FCRL1, FETUB, FKBP4, GAL, GAS6, GDF15, GLRX, GNLY, GP1BA, GP6, GRAP2, GRN, HDGF, HSPG2, ICAM1, ICAM2, ICAM3, IGFBP1, IGFBP3, IGFBP6, IGFBP7, IGFBPL1, IL17RA, IL1R1, IL1R2, IL6R, IL7R, ITGAM, ITGB2, KIT, KLK10, KLK6, KYAT1, LCN2, LILRA5, LILRB1, LILRB2, LILRB5, LRIG1, LRP11, LTBR, LYVE1, MB, MBL2, MCFD2, MEGF9, MEP1B, MEPE, MET, METRNL, MFAP5, MMP2, MMP3, MMP9, MPO, NADK, NCAM1, NECTIN2, NID1, NOMO1, NOTCH1, NPDC1, NPTXR, NQO2, NRP1, OSMR, PAG1, PAM, PCOLCE, PCSK9, PECAM1, PGLYRP1, PI3, PILRB, PLAUR, PLTP, PLXNB2, PON3, PPP1R2, PROC, PRSS2, PRTN3, PTPRS, QDPR, QPCT, RARRES2, REG1A, REG4, RETN, RNASE3, ROR1, RTN4R, S100P, SAA4, SCGB3A2, SDC4, SELE, SELL, SELP, SEMA3F, SERPINA5, SERPINA7, SERPINB6, SERPINB8, SFTPD, SIGLEC7, SNAP23, SOD1, SOST, SPARCL1, SPP1, SSC4D, ST6GAL1, SUMF2, TCN2, TFF2, TFF3, TFPI, TGFBI, TGFBR3, THBS4, THOP1, TIE1, TIMD4, TIMP1, TIMP4, TINAGL1, TNC, TNFRSF10C, TNFRSF11B, TNFRSF14, TNFRSF1A, TNFRSF1B, TNFSF13B, TNXB, TREML2, TRRAP, TSHB, TXNDC5, TYMP, TYRO3, UMOD, USP8, VASN, VCAM1, VCAN

Column: 43856_2024_480_MOESM6_ESM.xlsx-Study_3_IgG-Protein-2; 43856_2024_480_MOESM6_ESM.xlsx-Study_3_IgG--Protein-2; 43856_2024_480_MOESM8_ESM.xlsx-fig_4C_fig_S2_IgG--Protein-2; 43856_2024_480_MOESM8_ESM.xlsx-fig_4C_fig_S2_IgG-Protein-2
Genes (244): ADGRE2, ADGRG2, AHCY, ALCAM, ALDH1A1, ANG, ANGPTL1, ANGPTL3, ANGPTL7, ANPEP, ANXA11, ANXA4, AOC3, APEX1, APLP1, APOM, ARG1, AXL, AZU1, BAG6, C1QTNF1, C2, CA1, CA13, CA3, CA4, CANT1, CASP3, CCDC80, CCL14, CCL15, CCL16, CCL18, CCL2, CCL24, CCL5, CD163, CD164, CD1C, CD2AP, CD46, CD59, CD79B, CD93, CDH1, CDH2, CDH5, CDHR5, CES1, CFHR5, CHI3L1, CHIT1, CHL1, CHRDL2, CLEC5A, CLSTN2, CLUL1, CNDP1, CNTN1, COL18A1, COL1A1, COMP, COMT, CPA1, CPB1, CR2, CRKL, CRTAC1, CST3, CSTB, CTSD, CTSH, CTSO, CTSZ, CXCL16, DAB2, DDC, DEFA1, DIABLO, DLK1, DPP4, DPP7, EFEMP1, EGFR, ENG, ENO2, ENPP7, EPHB4, F11, F7, FABP4, FAM3C, FAS, FBP1, FCGR2A, FCGR3B, FCN2, FCRL1, FETUB, FKBP4, GAL, GAS6, GDF15, GLRX, GNLY, GP1BA, GP6, GRAP2, GRN, HDGF, HSPG2, ICAM1, ICAM2, ICAM3, IGFBP1, IGFBP3, IGFBP6, IGFBP7, IGFBPL1, IL17RA, IL1R1, IL1R2, IL6R, IL7R, ITGAM, ITGB2, KIT, KLK10, KLK6, KYAT1, LCN2, LILRA5, LILRB1, LILRB2, LILRB5, LRIG1, LRP11, LTBR, LYVE1, MB, MBL2, MCFD2, MEGF9, MEP1B, MEPE, MET, METRNL, MFAP5, MMP2, MMP3, MMP9, MPO, NADK, NCAM1, NECTIN2, NID1, NOMO1, NOTCH1, NPDC1, NPTXR, NQO2, NRP1, OSMR, PAG1, PAM, PCOLCE, PCSK9, PECAM1, PGLYRP1, PI3, PILRB, PLAUR, PLTP, PLXNB2, PON3, PPP1R2, PRCP, PROC, PRSS2, PRTN3, PTPRS, QDPR, QPCT, RARRES2, REG1A, REG4, RETN, RNASE3, ROR1, RTN4R, S100P, SAA4, SCGB3A2, SDC4, SELE, SELL, SELP, SEMA3F, SERPINA5, SERPINA7, SERPINB6, SERPINB8, SFTPD, SIGLEC7, SNAP23, SOD1, SOST, SPARCL1, SPP1, SSC4D, ST6GAL1, SUMF2, TCN2, TFF2, TFF3, TFPI, TGFBI, TGFBR3, THBS4, THOP1, TIE1, TIMD4, TIMP1, TIMP4, TINAGL1, TNC, TNFRSF10C, TNFRSF11B, TNFRSF14, TNFRSF1A, TNFRSF1B, TNFSF13B, TNXB, TREML2, TRRAP, TSHB, TXNDC5, TYMP, TYRO3, UMOD, USP8, VASN, VCAM1, VCAN

Column: 43856_2024_480_MOESM8_ESM.xlsx-fig_5-gene_name
Genes (24): ANG, ANXA11, CD163, CHL1, COL18A1, CPB1, CR2, CTSH, F11, FABP4, FAM3C, FCGR2A, GP1BA, IL2RA, LILRB1, MB, MBL2, MMP3, NCAM1, NPDC1, SDC4, SOST, TFRC, TYMP

Column: 43856_2024_480_MOESM8_ESM.xlsx-fig_S3-assay
Genes (82): ADGRG2, ALCAM, ANGPTL3, ANGPTL7, ANPEP, APLP1, AXL, CCDC80, CCL16, CCL18, CD1C, CD59, CDH2, CDHR5, CHRDL2, CLUL1, CNTN1, COL18A1, COL1A1, COMP, COMT, CR2, CRTAC1, CST3, DAB2, DLK1, DPP4, EFEMP1, EGFR, ENG, ENO2, ENPP7, F7, FABP4, FAM3C, FAS, FCRL1, FETUB, GAS6, GDF15, GP6, GRN, HSPG2, ICAM2, IGFBP3, IGFBP6, IGFBP7, IGFBPL1, IL1R2, KIT, LILRB5, LYVE1, MB, MEP1B, MEPE, MFAP5, MMP3, MMP9, NCAM1, NECTIN2, PCOLCE, PI3, PON3, PRSS2, PTPRS, RARRES2, REG4, SELL, SELP, SERPINA5, SERPINB6, SNAP23, SOST, SSC4D, SUMF2, TFPI, TIMP4, TNFRSF11B, TNFSF13B, TNXB, TREML2, TRRAP

Column: 43856_2024_480_MOESM8_ESM.xlsx-fig_S3-gene_name
Genes (91): ACP5, ADGRG2, ALCAM, ANGPTL3, ANGPTL7, ANPEP, APLP1, AXL, BLMH, CCDC80, CCL16, CCL18, CD1C, CD59, CDH2, CDHR5, CHRDL2, CLUL1, CNTN1, COL18A1, COL1A1, COMP, COMT, CR2, CRTAC1, CST3, DAB2, DLK1, DPP4, EFEMP1, EGFR, ENG, ENO2, ENPP7, F11R, F7, FABP4, FAM3C, FAS, FCRL1, FETUB, GAS6, GDF15, GP6, GRN, HSPG2, ICAM2, IGFBP2, IGFBP3, IGFBP6, IGFBP7, IGFBPL1, IL1R2, IL33R, KIT, LDLR, LILRB5, LYVE1, MB, MEP1B, MEPE, MFAP5, MMP3, MMP9, NCAM1, NECTIN2, NOTCH3, PCOLCE, PI3, PLAT, PLAU, PON3, PRSS2, PTPRS, RARRES2, REG4, SELL, SELP, SERPINA5, SERPINB6, SNAP23, SOST, SSC4D, SUMF2, TFPI, TFRC, TIMP4, TNFRSF11B, TNFSF13B, TNXB, TREML2
